Paper: PMC10904399
Source: Rummagene, which extracts columns of genes from supplementary tables. Genes are given as human symbols even where the study used another organism, and not in the table's order.

Column: 41467_2024_46089_MOESM1_ESM.pdf-1-Target
Genes (19): AURKA, BRAF, CDK2, CDK4, EGFR, FLT3, GSK3B, IGF1R, INSR, KDR, KIT, LCK, LYN, MAPK14, PDGFRA, PRKCA, RET, ROCK1, SRC

Column: 41467_2024_46089_MOESM1_ESM.pdf-2-Target
Genes (9): BRAF, CDK4, EGFR, GSK3B, KIT, PDGFRA, PRKCA, RET, ROCK1

Column: 41467_2024_46089_MOESM4_ESM.xlsx-Suppl_Data_1_PredictedNetwork-Symbol
Genes (423): ABAT, ABCA1, ABCB1, ABCC1, ABCG2, ABL1, ACACB, ACKR3, ACSL4, ACVR1, ACY1, ADA, ADCY5, ADK, ADORA2A, ADORA2B, ADRA2A, ADRA2C, ADRB2, AGTR1, AHR, AKR1A1, AKR1B1, AKR1C1, AKR1C2, AKR1C3, AKT1, AKT2, AKT3, ALB, ALDH1A1, ALDH2, ALK, ANO1, ANXA1, AOC3, APOA1, APP, AR, ARF1, ARG1, ATF2, ATF3, ATF4, ATM, ATP1A1, ATP1A3, ATP1B1, ATP5F1A, ATP5F1B, ATP5F1C, ATP6V1A, AURKA, AURKB, AXL, BACE1, BCL2, BCL2L1, BCL2L2, BCR, BIRC5, BRAF, BRD4, BTK, CA12, CA2, CACNA1C, CACNA1D, CALM1, CASP3, CASP8, CAT, CCL2, CCND1, CCNE1, CD44, CDK1, CDK2, CDK4, CDK5, CDK6, CDK7, CDK8, CDK9, CES1, CFTR, CHEK1, CHEK2, CHKA, CHRM1, CHRM3, CHUK, CLCN3, CMPK1, COMT, COX4I1, COX5A, COX5B, COX6C, COX7B, CPT1A, CSF1R, CSNK2A1, CSNK2A2, CSNK2B, CTPS1, CTSB, CTSL, CXCL8, CXCR4, CYCS, CYP1B1, CYP2E1, CYP3A5, CYP51A1, DDC, DDR1, DDR2, DGKA, DHFR, DHH, DLD, DNM1, DNMT1, DPYD, DRD1, EBP, EGFR, ELF1, ENPP1, EP300, EPHA2, EPHX2, ERBB2, ERBB4, ESR1, ESR2, ESRRA, ESRRG, F10, F2, F2R, F7, FAAH, FABP4, FABP6, FASN, FDPS, FECH, FFAR1, FFAR4, FGA, FGF2, FGFR1, FGFR2, FGFR3, FGFR4, FKBP1A, FLT1, FLT3, FLT4, FURIN, FXYD2, FYN, G6PC1, G6PD, GAA, GABBR1, GABBR2, GABRA1, GABRA5, GABRB3, GABRG1, GABRP, GGCX, GJA1, GNAS, GPBAR1, GPER1, GPR119, GPR35, GPR55, GPRC5A, GPRC6A, GRIN3A, GSK3A, GSK3B, GUSB, HCAR1, HCK, HDAC1, HDAC10, HDAC11, HDAC2, HDAC3, HDAC4, HDAC5, HDAC6, HDAC7, HDAC8, HDAC9, HIF1A, HINT1, HMGCR, HNF4A, HRH1, HSP90AA1, HSP90AB1, HSPA1A, HTR2C, IFNG, IGF1R, IKBKB, IL1B, IL2, IL6, IMPDH1, IMPDH2, INS, INSR, ITPR2, ITPR3, JAK1, JAK2, JAK3, JUN, KAT2B, KCNJ11, KCNK2, KCNMA1, KCNN4, KCNQ1, KDR, KIT, LCK, LDHA, LPL, LRRK1, LRRK2, LYN, MALT1, MAOA, MAOB, MAP2K1, MAP2K2, MAP3K1, MAPK1, MAPK11, MAPK12, MAPK14, MAPK3, MAPK7, MAPK8, MAPK9, MAPKAPK2, MCCC2, MCL1, MDM2, MDM4, MET, MIF, MMP2, MST1R, MTOR, MYLK, MYLK2, NAMPT, NAT1, NCF2, NDUFC2, NFE2L2, NFKB1, NFKBIA, NISCH, NNMT, NOS3, NQO1, NQO2, NR0B1, NR1H2, NR1H3, NR1H4, NR2C2, NR3C1, OGDH, P2RY12, PAH, PARP1, PCCB, PDE4D, PDGFRA, PDGFRB, PDK1, PDPK1, PDXK, PGD, PGRMC1, PHKG2, PIK3CA, PIK3CB, PIK3CD, PIK3CG, PIK3R1, PIK3R3, PIM1, PKIA, PKM, PLA2G2A, PLA2G4A, PLAT, PLAU, PLK1, PLK2, PNP, POLA1, POLA2, POLB, PPARA, PPARD, PPARG, PPAT, PPIB, PPP2CA, PPP2CB, PREP, PRKAA1, PRKAB1, PRKACA, PRKAG2, PRKAG3, PRKCA, PRKCB, PRKCD, PRKCE, PRKCI, PRKCQ, PRKDC, PRLR, PROC, PRSS2, PSMB2, PTCH1, PTGER4, PTGFR, PTGS2, PTK2, PTK2B, PTP4A3, PTPN1, PTPN4, QPCT, QPRT, RAF1, RARA, RARB, RARG, RARRES1, RBP1, RDH14, RELA, RET, RIPK2, ROCK1, ROCK2, RORC, ROS1, RPL11, RPL19, RPS6KA1, RPS6KB1, RRM1, RRM2, RXRA, RXRB, RXRG, S100A4, SCN9A, SCNN1A, SDHA, SERPINA6, SGK1, SIRT1, SIRT2, SLC12A2, SLC29A1, SLC7A11, SMO, SOAT1, SPTLC1, SQLE, SRC, SRD5A1, STAT3, SYK, TAAR1, TBXA2R, TEK, TGFBR1, THBD, TK1, TLR4, TNF, TNFRSF1A, TOP1, TOP2A, TOP2B, TP53, TRPM2, TTK, TUBA1A, TUBB3, TUBB4B, TXN, TXNRD1, TXNRD2, TYK2, TYMS, VCP, VDR, VKORC1, WEE1, XIAP, YES1
